Paper: PMC5390115 (part 3 of 38)
Source: Rummagene, which extracts columns of genes from supplementary tables. Genes are given as human symbols even where the study used another organism, and not in the table's order.

Column: mmc6.xlsx-DE_LISTS-Unnamed_24
Genes (504): AARS2, ABCC4, ACO1, ADAM23, ADAM9, ADGRG6, ADK, ADTRP, AHNAK, AK5, ALCAM, ALDH1B1, ANGPT1, ANK3, ANKRD1, ANKRD50, ANLN, ANOS1, ANXA1, APOBEC3B, ARHGAP11A, ARHGAP22, ARSJ, ART4, ASF1B, ASNS, ASPM, ATAD2, ATAD5, AURKA, AURKB, AXL, BAG2, BARD1, BIRC5, BLM, BMP4, BMP6, BOLA3, BOP1, BORA, BRCA1, BRCA2, BRI3BP, BRIP1, BUB1, BUB1B, C12orf75, C21orf58, C9orf40, CAD, CADM3, CARD11, CAVIN2, CCDC15, CCDC190, CCN1, CCN2, CCNA2, CCNB1, CCNB2, CCNE1, CCNF, CD274, CD44, CDC20, CDC25A, CDC25C, CDC45, CDC6, CDCA2, CDCA3, CDCA4, CDCA5, CDCA7, CDCA8, CDK1, CDKN2C, CDKN3, CDT1, CENPA, CENPE, CENPF, CENPI, CENPK, CENPL, CENPM, CENPN, CENPU, CENPV, CENPW, CEP128, CEP55, CEP72, CEP78, CHAF1A, CHAF1B, CHTF18, CIP2A, CIT, CKAP2, CKAP2L, CKAP5, CKS1B, CKS2, CLDN11, CLSPN, COL13A1, COL8A1, COQ2, CPA4, CPAP, CPNE7, CRLF1, CSE1L, CXCL1, CXCL8, DARS2, DAW1, DCBLD2, DDAH1, DDX10, DDX11, DEPDC1, DEPDC1B, DHCR24, DHFR, DHH, DHRS11, DHRS9, DIAPH3, DIO2, DKC1, DKK1, DLGAP5, DNMT1, DPF3, DTL, DTYMK, E2F1, E2F2, E2F8, EBNA1BP2, ECI2, EDN1, EFEMP1, EFHD2, EGFR, EIF3CL, ELFN2, ELMOD1, ELOVL6, EME1, ENC1, ENG, ERCC6, ERCC6L, ESCO2, ESPL1, EVA1C, EXO1, EXOSC2, FAH, FAM111B, FANCA, FANCB, FANCD2, FANCG, FANCI, FARSB, FBLN5, FBN2, FBXO5, FEN1, FIGN, FIRRM, FJX1, FKBP11, FKBP4, FOXC2, FOXM1, FST, FSTL3, FZD8, G0S2, GABBR2, GAL, GDF6, GEMIN5, GINS1, GINS2, GINS4, GJA5, GLI2, GMNN, GPR37, GPR4, GPR75-ASB3, GPRC5A, GRB14, GSTT2B, GTSE1, H2AX, HAS3, HASPIN, HAUS7, HAUS8, HELLS, HHIP, HJURP, HMGA1, HMGB2, HMGN2, HMMR, HSPD1, HTR1B, HYI, IARS1, ID1, IFRD2, IL31RA, IL33R, IL6, IL7R, IMPDH2, INCENP, INSYN2B, IQGAP3, ITGB3, ITPR2, KCNC4, KIAA1549L, KIF11, KIF14, KIF15, KIF18A, KIF18B, KIF20A, KIF20B, KIF22, KIF23, KIF24, KIF2C, KIF4A, KIFC1, KNL1, KNSTRN, KNTC1, KPNA2, KRT15, KRT19, KRT7, KRT80, KSR2, LDLR, LETM2, LIPG, LMNB1, LMNB2, LY6K, LYL1, LYPD1, MACF1, MAD2L1, MAOA, MAP1A, MARCHF4, MATN3, MCM10, MCM2, MCM3, MCM4, MCM5, MCM6, MCM8, MELK, MEST, MFSD2A, MGARP, MGST1, MICAL2, MKI67, MLIP, MRTO4, MT1E, MT1X, MT2A, MTFR2, MTHFD1, MXD3, MYBL2, NALCN, NAV3, NCAPD2, NCAPD3, NCAPG, NCAPG2, NCAPH, NCEH1, NCLN, NDC1, NDC80, NEGR1, NEIL3, NEK2, NEK6, NF2, NLGN1, NME1, NNMT, NOLC1, NOP16, NOP2, NOP56, NPM3, NR2C2AP, NR2F1, NR2F2, NRG1, NRXN3, NTSR1, NUF2, NUSAP1, OIP5, ORC1, ORC6, PA2G4, PAK1, PAPPA, PBK, PCDH7, PCLAF, PCNA, PDCD11, PDCD1LG2, PDSS1, PFAS, PGBD3, PHF19, PHGDH, PIF1, PIMREG, PKMYT1, PLEKHA6, PLGRKT, PLK1, PLK4, PLXNA4, PMEPA1, PNMA2, POC1A, POLA1, POLA2, POLD2, POLE, POLE2, POLQ, POLR1A, POLR1G, PRC1, PREX2, PRIM2, PRKCA, PRKDC, PRR11, PRSS3, PSAT1, PSMC3IP, PSRC1, PTCD1, PTGER4, PTPRF, PTTG1, PTX3, PVR, PYCR1, RABEPK, RACGAP1, RAD51, RAD51AP1, RAD54L, RANBP1, RBL1, RBM28, RCC1, RECQL4, RFC3, RFC4, RFLNA, RGS4, RNASEH2A, RNF121, RPL39L, RPS6KA4, RRAS, RRM1, RRM2, RRS1, RTKN2, RUNX1, S1PR3, SACK1D, SAPCD2, SCARB1, SCLT1, SDC1, SDF2L1, SDK1, SEMA3D, SERPINB2, SERPIND1, SERPINE1, SGMS2, SGO1, SGO2, SHCBP1, SHISA3, SIGMAR1, SIX2, SKA1, SKA3, SLC1A5, SLC25A10, SLC25A19, SLC38A5, SLC43A2, SLC7A2, SLIT2, SMAD7, SMC1A, SMC4, SMN2, SMURF2, SNRPA, SPAG5, SPC24, SPDL1, SPOCD1, SRM, SRPX2, STC2, STEAP1, STEAP3, STIL, STYK1, SULT1B1, SULT1E1, SUV39H1, TACC3, TAGLN, TCF19, TCOF1, TEDC1, TFRC, TGFBI, THOP1, TICRR, TK1, TMED7-TICAM2, TMEM97, TMPO, TNFAIP8L2-SCNM1, TNFRSF12A, TNFRSF6B, TNIK, TOP2A, TOX, TPX2, TRAIP, TRAP1, TRIP13, TROAP, TTF2, TTK, TTLL11, TUBA1B, TUBA1C, TUBB, TUBB2A, TUBB2B, TUBB4B, TUBG1, TXNDC5, TXNRD1, TXNRD2, TYMS, UAP1, UBE2C, UBE2S, UBE2T, UHRF1, UTP20, VCAN, VEGFC, WDFY4, WDR4, WDR62, WDR76, XYLB, ZNF185, ZNF367, ZNG1E, ZWILCH, ZWINT

Column: mmc6.xlsx-DE_LISTS-Unnamed_25
Genes (613): A2M, ABCA1, ABCA4, ABCG1, ACACB, ACE, ACKR3, ACSS1, ADAM22, ADAMTS1, ADAMTS10, ADAMTS15, ADAMTS5, ADARB1, ADCY1, ADD3, ADGRF5, ADHFE1, ADORA2A, ADORA3, ADPRH, AFAP1L1, AGAP9, ALDH3A1, AMPD3, AMY2B, ANGEL1, ANGPT2, ANGPTL2, ANKDD1A, ANKRD10, ANKRD33, ANKRD37, ANO1, ANO2, ANO8, AP3M2, APLNR, APOD, APOL3, APOL4, AQP1, AQP3, ARHGAP25, ARHGAP27, ARHGAP4, ARHGAP6, ARHGEF26, ARHGEF37, ARID5A, ARL11, ARL15, ARL4C, ARPC4-TTLL3, ARRDC3, ARSG, ASAH1, ATF3, ATG16L2, ATOSA, ATP2B1, ATP8A1, B3GALT4, BAALC, BACE2, BATF2, BCAM, BCL2, BCL2L11, BCL6B, BIRC3, BMERB1, BMF, BTG1, C15orf62, C1R, C1orf21, C2CD4B, CA2, CADM4, CAPN3, CASD1, CASP12, CBLB, CBLN2, CCDC146, CCDC154, CCDC69, CCDC74A, CCL2, CCM2L, CD109, CD200, CD34, CD40, CD83, CDC14A, CDC42EP5, CDCP1, CDH13, CDK19, CDKN1C, CDRT4, CEMIP, CEMIP2, CEP68, CETP, CFAP58, CFP, CH25H, CHRNA1, CHST1, CHST15, CITED4, CLDN15, CLEC18B, CLEC2B, CLIC2, CLK1, CLK4, CNIH3, CNKSR3, COL11A2, COL1A2, COL21A1, COL24A1, COL3A1, COL7A1, CORO2B, CORO6, CPA3, CPNE8, CPT1B, CPXM1, CPXM2, CRACR2B, CREB3L1, CREBRF, CREG1, CREG2, CREM, CSGALNACT1, CTHRC1, CTNS, CTSK, CTSO, CX3CL1, CXCR4, CXXC5, CYB5D2, CYP1A1, CYP27A1, CYP4X1, DACH1, DAPK2, DDIT4, DDIT4L, DENND2B, DEPP1, DEPTOR, DGKD, DGKE, DISC1, DKK2, DLL4, DOK3, DPEP1, DRC1, DRC11, DTNBP1, DUSP10, DUSP5, EBF1, EBF3, EDNRB, EEIG1, EEPD1, EFCAB14, EFNA1, EFR3B, EGLN3, EGR3, EHD3, EIF2AK3, EMCN, ENTPD1, EPHB1, EPHX4, EPOR, ETS1, ETS2, EXOC3L1, EXOC3L2, F2RL3, F3, FABP4, FABP5, FAM156B, FAM167B, FAM221A, FAM89A, FAXDC2, FBXO32, FCMR, FER1L6, FIGNL2, FILIP1, FLT4, FMN1, FMNL3, FNDC5, FOLH1, GAA, GAB1, GABRR2, GASK1B, GBP4, GCH1, GCHFR, GIMAP5, GIPC3, GMFG, GNA14, GNG2, GOLGA6L9, GPIHBP1, GPNMB, GPR146, GPR160, GPR68, GPR85, GPRC5B, GPRIN3, GPX3, GRAMD2B, GRM2, GRPEL2, GSN, GUCY1A1, GYPC, HDAC5, HDAC9, HECA, HEY1, HID1, HIF3A, HLA-A, HLA-B, HLX, HOXD1, HOXD3, HOXD4, HS6ST2, HSBP1L1, HSD17B14, HSD17B2, HSF4, HSPA12B, HTR2B, HTRA1, HTRA3, ICAM1, IDUA, IFIH1, IGF1, IGF2, IGFBP5, IL16, IL32, IL3RA, IL4I1, INHBB, INKA1, INSR, IPCEF1, IQCK, IRAK2, IRS1, ISG20, ITGA1, ITGA10, ITGA11, ITM2B, ITPKB, IVNS1ABP, JCAD, JUNB, JUP, KANK3, KCNE3, KCNJ15, KCNJ2, KCNN2, KCNN3, KIF17, KIF19, KIT, KITLG, KLHDC8B, KLHL24, LAYN, LBH, LDB2, LEFTY2, LGALS9, LGALSL, LGR4, LLGL2, LMBR1, LMNTD2, LMO2, LMTK1, LOXHD1, LPAR6, LURAP1L, LXN, LYN, LYPD5, LYST, LYVE1, MAF, MAPK13, MCF2L, MDK, MEF2C, MEIS3, MEX3B, MFSD6, MGST2, MME, MMP11, MOB3C, MST1, MSX1, MTARC1, MTSS1, MXI1, MYCN, MYLIP, MYLK, MYO18A, MYO1B, MYO1E, MYO5C, MYPN, MYZAP, N4BP2L1, N4BP3, NBEA, NCALD, NDRG1, NDUFC2-KCTD14, NEDD4L, NEDD8-MDP1, NEDD9, NEIL1, NEURL1B, NFKB2, NFKBIA, NHERF2, NIBAN1, NID1, NID2, NIPAL2, NLRC3, NLRC5, NMNAT2, NOSTRIN, NOTCH4, NOX4, NOXA1, NPTX1, NR4A1, NR4A2, NR4A3, NRROS, NTN1, NUAK1, NUAK2, NUPR1, OAS2, OIT3, ORAI3, OSBP2, OSBPL10, OTUD1, OVGP1, P2RY1, P3H2, PABPC4L, PALD1, PARP15, PBXIP1, PCDH12, PCDH17, PCDH19, PCDHGA10, PCDHGA12, PCDHGA3, PCDHGB6, PCDHGB7, PCDHGC3, PCMTD1, PCMTD2, PCSK6, PDE4D, PDGFD, PDK4, PECAM1, PGAM2, PGF, PGPEP1, PHLDA1, PI16, PKD1L1, PLA2G4C, PLA2G6, PLEKHG1, PLEKHO2, PLGLB1, PLVAP, PMCH, PNPLA7, PNRC1, PODXL, POU2F2, PPAN-P2RY11, PPARA, PPM1H, PPP1R16B, PRDM1, PRG2, PRICKLE4, PROS1, PRR5L, PSMB8, PSMB9, PTBP2, PTCHD4, PTGER3, PTGIS, PTP4A3, PTPRM, PTPRN2, PTPRU, QPCT, RAMP2, RAPGEF4, RAPGEF5, RARG, RASA4, RASD1, RASGRF2, RASGRP2, RASGRP3, RASSF2, RASSF4, RBP5, RCAN1, RCAN2, RCBTB2, RELB, RELT, RENBP, RESF1, RFLNB, RFTN2, RFX8, RGCC, RGL1, RGS20, RHPN1, RIN2, RIPK3, RND1, RNF122, RNF125, RNF144A, RNF19A, RYBP, S100A4, S1PR4, SAMD14, SCAMP5, SCHIP1, SEC16B, SEC31B, SELE, SEMA4C, SEMA6A, SEMA7A, SERPINB1, SESN3, SGIP1, SHC2, SIGLEC15, SLC12A2, SLC14A1, SLC16A6, SLC17A5, SLC26A4, SLC27A3, SLC46A3, SLC49A3, SLC7A7, SLC9A9, SMAD1, SMOC1, SNAI2, SNTB1, SOCS2, SOD2, SORT1, SOX18, SP6, SPRED2, SPRY1, SPRY3, SPRY4, SPTA1, SSUH2, ST3GAL5, ST3GAL6, ST8SIA4, ST8SIA5, STAP2, STC1, STIM2, STING1, STK10, SULF2, SULT1C4, SWT1, SYBU, TAP1, TAPBPL, TBC1D15, TBC1D3C, TBC1D3F, TBC1D8, TBXA2R, TCF15, TCIM, TCP11L2, THEMIS2, THY1, TIMP3, TM4SF18, TMC7, TMC8, TMEFF1, TMEM140, TMEM144, TMEM158, TMEM163, TMEM178A, TMEM204, TMEM86A, TNFRSF14, TNFRSF25, TNFRSF4, TNFSF10, TNXB, TP53I11, TP53INP1, TPD52L1, TRAF1, TRAF5, TRAF6, TRIM2, TSC22D1, TSPAN15, TSPAN18, TSSK3, TTC13, TTLL3, TXLNB, TXNIP, UBE2J1, UNC13A, UNC5B, USHBP1, USP31, VASH1, VAT1L, VAV3, VGLL4, VIP, VIPR1, VSIR, VWCE, WDR45, WHRN, YPEL1, YPEL2, YPEL3, YPEL4, YPEL5, ZBTB46, ZC3H12C, ZFP36L2, ZNF10, ZNF117, ZNF219, ZNF366, ZNF436, ZNF449, ZNF467, ZNF532, ZNF704, ZNF75D, ZSCAN9, ZSWIM4

Column: mmc6.xlsx-DE_LISTS-Unnamed_26
Genes (582): ABCC4, ABI3BP, ADAM23, ADAM9, ADAMTS18, ADAMTSL1, ADGRG6, ADIRF, ADISSP, ADK, ADORA2B, ADTRP, AGPAT2, AHNAK, AHNAK2, AK5, ALCAM, ALDH1A1, ALDH1B1, ALDH6A1, ANGPT1, ANGPTL4, ANK3, ANKRD1, ANLN, ANOS1, ANXA1, APCDD1L, APOBEC3B, ARHGAP11A, ARHGDIG, ARSJ, ART4, ASF1B, ASPM, ATAD2, ATIC, AURKA, AURKB, AXL, BAG2, BASP1, BDNF, BIRC5, BLM, BMP4, BMP6, BOLA3, BOP1, BRCA1, BRCA2, BRI3BP, BUB1, BUB1B, C11orf91, C21orf58, C9orf40, CACNA2D1, CAD, CADM3, CARD11, CAVIN2, CBR3, CCDC190, CCDC68, CCDC85A, CCL14, CCN1, CCN2, CCNA2, CCNB1, CCNB2, CCNE1, CCNF, CD44, CD68, CDC20, CDC25A, CDC25C, CDC45, CDC6, CDCA2, CDCA3, CDCA5, CDCA7, CDCA8, CDH11, CDK1, CDKN2C, CDKN3, CDT1, CENPA, CENPE, CENPF, CENPI, CENPL, CENPM, CENPN, CENPU, CENPV, CENPW, CEP128, CEP152, CEP55, CEP72, CEP78, CHAF1A, CHAF1B, CIP2A, CIT, CKAP2L, CKAP5, CKS1B, CKS2, CLDN11, CLMP, CLN6, CLSPN, COL13A1, COL17A1, COL8A1, COTL1, CPA4, CRLF1, CRYAB, CSF3, CTNNAL1, CXCL1, CXCL8, CYP26B1, CYP2S1, DARS2, DAW1, DCBLD2, DCXR, DDAH1, DDR2, DDX10, DEPDC1, DEPDC1B, DHCR24, DHFR, DHH, DHRS11, DHRS9, DIAPH3, DIXDC1, DKC1, DKK1, DLGAP5, DNAJB4, DNASE1L1, DNMT1, DOCK7, DPF3, DTL, DUSP23, E2F1, E2F2, E2F8, EBNA1BP2, ECI2, EDN1, EEF1A2, EFEMP1, EFHD2, EFNA5, EGFR, EIF3CL, EIF5A, ELFN2, ELMOD1, ELOVL6, EME1, ENC1, ENG, ENPP1, EPB41L3, EPHB2, EPHB6, ERCC6, ERCC6L, ERLIN1, ERRFI1, ESCO2, ESPL1, EVA1C, EVI2B, EXO1, F2RL1, FAH, FAM111B, FAM216A, FANCA, FANCD2, FANCG, FANCI, FARSB, FAT1, FBLN5, FBN2, FBXO5, FEN1, FIGN, FKBP11, FKBP4, FLNC, FLRT2, FOXC2, FOXM1, FRMD5, FST, FSTL3, FUT8, G0S2, G6PD, GABBR2, GAL, GALNT10, GALNT16, GALNT2, GAREM1, GATA6, GBX2, GCKR, GDF6, GEMIN5, GFPT2, GINS1, GINS2, GINS4, GJA5, GLI2, GPR37, GPR75-ASB3, GPRASP2, GPRC5A, GRB14, GSTT2B, GTSE1, H2AX, HACD1, HAS3, HASPIN, HAUS8, HELLS, HHIP, HJURP, HK2, HMGA1, HMGB2, HMGN2, HMMR, HOXA4, HPSE, HROB, HSPB6, HSPD1, HTR1B, HTR1D, HYI, IARS1, ID1, IFRD2, IGF2BP3, IL1R1, IL33R, IL6, IL7R, IMPDH2, INCENP, INHBA, INSYN2B, IQGAP3, ITGB3, ITGB8, ITPR2, JPT1, KIAA1549L, KIF11, KIF14, KIF15, KIF18A, KIF18B, KIF20A, KIF20B, KIF22, KIF23, KIF24, KIF2C, KIF4A, KIFC1, KLHL13, KNL1, KNSTRN, KPNA2, KRT15, KRT19, KRT7, KRT80, KSR2, LAMA3, LAMB3, LDLR, LETM2, LIPG, LMNB1, LMNB2, LOXL1, LRP8, LRRC17, LRRC37A, LTBP2, LY6K, LYPD1, MAD2L1, MAGED4, MAOA, MAP1A, MARCHF4, MATN3, MCM10, MCM2, MCM4, MCM5, MCM6, MCM8, MCUB, MELK, MEST, MFSD2A, MGARP, MGST1, MICAL2, MKI67, MLIP, MMP10, MNS1, MRAP2, MT1E, MT1X, MT2A, MTFR2, MTHFD1, MTHFD2, MYBL2, MYC, NACAD, NALCN, NAV3, NCAPD2, NCAPD3, NCAPG, NCAPG2, NCAPH, NCEH1, NDC1, NDC80, NEB, NEFH, NEGR1, NEIL3, NEK2, NLGN1, NME1, NNMT, NOTCH2, NPM3, NR2F1, NR2F2, NRCAM, NRG1, NRXN3, NSG1, NTSR1, NUDT1, NUF2, NUSAP1, OIP5, ORC1, ORC6, OSGIN1, PAICS, PAK1, PAPPA, PAX9, PBK, PCDH7, PCDH9, PCLAF, PCNA, PDCD1LG2, PDSS1, PFAS, PGBD3, PHF19, PHGDH, PHKA1, PIF1, PIMREG, PIR, PITPNM3, PITRM1, PKMYT1, PLA2G4A, PLAC9, PLEKHA4, PLEKHA6, PLK1, PLK4, PLOD2, PLPP4, PLXNA4, PMEPA1, PNMA2, POC1A, POGLUT3, POLD2, POLE, POLE2, POLQ, POP1, PRC1, PRKCA, PRKDC, PROCR, PRR11, PRSS23, PRSS3, PSAT1, PSMC3IP, PSRC1, PTGER4, PTGS1, PTPRF, PTTG1, PTX3, PVR, PYGL, RAB3B, RAC2, RACGAP1, RAD51, RAD51AP1, RAD54L, RANBP1, RARB, RBL1, RCL1, RECQL4, RELN, RFC3, RFLNA, RGS4, RGS5, RGS7BP, RHOF, RMI2, RNF121, RPL22L1, RPL39L, RRAS, RRM1, RRM2, RUNX1, S1PR3, SACK1D, SAPCD2, SCARB1, SDC1, SDF2L1, SDK1, SELP, SEMA3A, SEMA3D, SEMA4F, SERPINB2, SERPIND1, SERPINE1, SGMS2, SGO1, SGO2, SHCBP1, SHISA3, SIGMAR1, SIM1, SIX2, SKA1, SKA3, SLC1A5, SLC25A10, SLC38A5, SLC43A2, SLC7A2, SLIT2, SLIT3, SMAD7, SMC4, SMN2, SMS, SMURF2, SNAI1, SNRPA, SORBS2, SPAG5, SPC24, SPDL1, SPOCD1, SPOCK1, SRGN, SRPX, SRPX2, STC2, STEAP1, STEAP3, STIL, STYK1, SULT1B1, SULT1E1, SUSD5, SUV39H1, TACC3, TAGLN, TBC1D3, TBC1D3H, TBX18, TCF19, TEDC1, TEX15, TFRC, TGFBI, TGM2, THBS1, THOP1, TIAM2, TICRR, TINAGL1, TK1, TMEM54, TMEM97, TMPO, TNFAIP8L2-SCNM1, TNFRSF12A, TNFRSF6B, TNFSF15, TNIK, TOE1, TOP2A, TOX, TPX2, TRAIP, TRIM14, TRIP13, TROAP, TSPAN8, TTF2, TTK, TUBA1B, TUBA1C, TUBB2A, TUBB2B, TUBB4B, TXNDC5, TXNRD1, TYMS, UAP1, UBE2C, UBE2S, UBE2T, UHRF1, VCAN, VEGFC, WDFY4, WDHD1, WDR4, WDR62, WDR76, YDJC, ZNF185, ZNF367, ZNF804A, ZWINT

Column: mmc6.xlsx-DE_LISTS-Unnamed_27
Genes (655): A2M, ABCA1, ABCA4, ABCA7, ABCG1, ACACB, ACCS, ACE, ACKR3, ACSS1, ADAM22, ADAMTS10, ADAMTS15, ADAMTS5, ADARB1, ADCY1, ADD3, ADGRF5, ADORA2A, ADORA3, ADPRH, AFAP1L1, AGAP9, ALDH3A1, AMPD3, AMT, AMY2B, ANGEL1, ANGPT2, ANGPTL2, ANKDD1A, ANKRD10, ANKRD33, ANKRD6, ANO1, ANO2, ANO8, ANTXR1, AP3M2, APLNR, APOL4, APOL6, APOLD1, AQP1, AQP3, ARC, ARHGAP25, ARHGAP27, ARHGAP4, ARHGAP6, ARHGEF6, ARL11, ARL15, ARL4C, ARPC4-TTLL3, ARSG, ASAH1, ATF3, ATG16L2, ATOSA, ATP8A1, B3GALT4, BAALC, BATF2, BCAM, BCL2, BCL2L11, BCL6B, BMERB1, BMF, BTG1, C15orf62, C1QTNF3, C1orf21, C2CD4B, C8orf44-SGK3, CA2, CACNA2D4, CAPN3, CAPS, CASD1, CASP12, CATSPERG, CBLB, CBLN2, CBX7, CCDC69, CCDC74A, CCL2, CCM2L, CCND2, CD200, CD34, CD40, CD83, CDC14A, CDC42BPG, CDC42EP5, CDCP1, CDH13, CDKN1C, CEACAM19, CELSR3, CEMIP, CEMIP2, CETP, CH25H, CHRNA1, CHST1, CHST15, CITED4, CLDN1, CLEC2B, CLIC2, CLK1, CLK4, CMPK2, CNIH3, COL11A2, COL12A1, COL15A1, COL1A2, COL21A1, COL24A1, COL27A1, COL3A1, COL4A1, COL4A2, COL7A1, CORO6, CPA3, CPAMD8, CPNE8, CPT1B, CPXM1, CPXM2, CRACR2B, CREB3L1, CREBRF, CREG2, CREM, CSGALNACT1, CSPG4, CTHRC1, CTSK, CTSO, CX3CL1, CXCR4, CXXC5, CYP1A1, CYP27A1, CYTH4, DACH1, DAPK2, DDIT4L, DENND2B, DEPP1, DGKD, DGKE, DISC1, DLL4, DNAH17, DNHD1, DOCK6, DOK3, DPEP1, DRC1, DRC11, DTNBP1, DUSP10, EBF1, EBF3, EDNRB, EEIG1, EEPD1, EFCAB14, EFCC1, EFNA1, EFR3B, EGFL8, EGLN3, EGR3, EHD3, EIF2AK3, EMCN, EMID1, EMILIN1, ENTPD1, EPHB1, EPHX4, EPOR, ETS1, ETS2, EXD3, EXOC3L1, EXOC3L2, F2RL3, F3, FAM156B, FAM167B, FAM89A, FAXDC2, FBXO32, FCMR, FER1L6, FIGNL2, FILIP1, FLT4, FMN1, FMNL3, FNDC5, FOLH1, FOS, FOSB, FXYD2, FXYD6, GAA, GAB1, GABRR2, GALNT15, GALNT18, GASK1B, GBP4, GCHFR, GIPC3, GLIS3, GLUD2, GMFG, GNA14, GNG2, GOLGA6L9, GPIHBP1, GPNMB, GPR146, GPR160, GPR68, GPR85, GPRC5B, GPRIN3, GPX3, GRAMD1B, GRAMD2B, GRM2, GRPEL2, GSAP, GSN, GUCY1A1, GYPC, HDAC5, HDAC9, HECA, HES4, HEY1, HID1, HIF3A, HLA-A, HLA-B, HLA-G, HLX, HOXB8, HOXD1, HOXD3, HOXD4, HS6ST2, HSD17B14, HSD17B2, HSF4, HSPA12B, HTR2B, HTRA3, ICAM1, ICOSLG, IDUA, IFFO1, IFIH1, IFIT3, IGF1, IGF2, IGF2R, IGFBP5, IL16, IL2RA, IL32, IL3RA, IL4I1, INHBB, INKA1, INSR, IPCEF1, IQCK, IRAK2, IRS1, ISG20, ITGA1, ITGA10, ITGA11, ITGA9, ITPKB, IVNS1ABP, IZUMO4, JCAD, JMJD7-PLA2G4B, JUNB, JUP, KANK3, KCNA5, KCNE3, KCNJ15, KCNJ2, KCNJ5, KCNN2, KCNN3, KCNQ1, KCNRG, KIF17, KIF19, KIT, KITLG, KLF11, KLHDC8B, KLHL24, LAYN, LBH, LCP2, LDB2, LEFTY2, LGALS9, LGALSL, LGR4, LIMD1, LLGL2, LMNTD2, LMO2, LMTK1, LOXHD1, LPAR6, LRMDA, LRRC4, LY6H, LYN, LYST, LYVE1, MAF, MAPK13, MCF2L, MEF2C, MEX3B, MFSD6, MME, MMP11, MOB3C, MST1, MSX1, MTARC1, MTSS1, MYCN, MYL4, MYLIP, MYLK, MYO18A, MYO1B, MYO5C, MYPN, MYZAP, N4BP3, NBEA, NCALD, NDRG1, NEDD4L, NEDD9, NEIL1, NEK10, NEURL1B, NFKBIA, NHERF2, NIBAN1, NID1, NID2, NLRC3, NLRC5, NOS2, NOSTRIN, NOTCH4, NOX4, NPNT, NPR1, NPTX1, NR4A1, NR4A2, NR4A3, NRROS, NTN1, NUAK1, NUAK2, NUPR1, OAS2, OIT3, OSBP2, OSBPL10, OTUD1, OVGP1, OXTR, P2RY1, P3H2, PABPC4L, PALD1, PARP15, PCDH12, PCDH17, PCDH19, PCDHB10, PCDHB14, PCDHGA10, PCDHGA12, PCDHGA3, PCDHGA9, PCDHGB2, PCDHGB6, PCDHGB7, PCDHGC3, PCMTD1, PCSK6, PDGFD, PDK4, PDZD2, PECAM1, PGAM2, PGF, PGPEP1, PHLDA1, PIK3CG, PITPNC1, PKD1L1, PLA2G4C, PLA2G6, PLEKHG1, PLEKHO2, PLGLB1, PLPP3, PLVAP, PLXDC2, PMCH, PNPLA7, PNRC1, POC1B-GALNT4, PODXL, POU2F2, PPAN-P2RY11, PPARA, PPFIA4, PPM1H, PPP1R13B, PPP1R16B, PPP1R9A, PRDM1, PRG2, PRICKLE4, PRND, PROB1, PROS1, PROX2, PRR5L, PSMB9, PTBP2, PTCH1, PTCHD1, PTGER3, PTP4A3, PTPN6, PTPRM, PTPRN2, PTPRU, RAB17, RAMP2, RAPGEF4, RAPGEF5, RARG, RASA4, RASD1, RASGRF2, RASGRP2, RASGRP3, RASSF2, RBP1, RBP5, RCAN2, RCBTB2, RCSD1, RELB, RELT, RENBP, RESF1, RFLNB, RFX8, RGCC, RGL1, RGPD1, RHOU, RHPN1, RIMBP3, RIN2, RIPK3, RIPOR3, RNF122, RNF125, RNF144A, RNF19A, RP1, RPS10-NUDT3, RPS6KL1, RRAGD, S100A4, SAMD14, SCAMP5, SCHIP1, SCN3B, SCNN1D, SCNN1G, SEC16B, SEC31B, SELE, SEMA4C, SEMA6A, SEMA7A, SERINC4, SERPINB1, SESN3, SGIP1, SHC2, SIGLEC15, SLC10A6, SLC12A2, SLC14A1, SLC16A6, SLC26A6, SLC27A3, SLC45A4, SLC46A1, SLC46A3, SLC49A3, SLC5A4, SLC67A1, SLC7A7, SLC9A9, SLC9C1, SMAD1, SMOC1, SNAI2, SNTB1, SOCS2, SOD2, SORBS1, SORT1, SOX18, SP6, SPATA6L, SPRED2, SPRY1, SPRY3, SPRY4, SPTA1, SSUH2, ST3GAL5, ST3GAL6, ST8SIA4, ST8SIA5, STAP2, STC1, STIM2, STK10, SULF2, SULT1C4, SV2B, SYNGAP1, TAP1, TAPBPL, TBC1D3C, TBC1D3F, TBC1D8, TBXA2R, TCF15, TCIM, TCP11L2, TDRP, TESK2, THEMIS2, THY1, TIMP3, TM4SF18, TMC8, TMEFF1, TMEM140, TMEM150C, TMEM158, TMEM163, TMEM178A, TMEM204, TMEM233, TMEM86A, TMOD2, TNFAIP2, TNFRSF14, TNFRSF25, TNFRSF4, TNFSF10, TNFSF12-TNFSF13, TNXB, TP53I11, TPD52L1, TRAF1, TRAF5, TRAF6, TRIM2, TRIM66, TSPAN18, TSSK3, TTC13, TTC9, TVP23A, TXLNB, UBE2J1, UNC13A, UNC5A, UNC5B, USHBP1, USP31, USP6, VASH1, VAT1L, VAV3, VIP, VIPR1, VSIR, VWCE, WDR45, WHRN, YPEL1, YPEL3, ZBTB16, ZBTB46, ZC3H12C, ZFP36L2, ZNF154, ZNF181, ZNF219, ZNF345, ZNF366, ZNF449, ZNF467, ZNF532, ZNF704, ZNF75D, ZNF853, ZSCAN9, ZSWIM4

Column: mmc6.xlsx-DE_LISTS-Unnamed_28
Genes (562): ABCC4, ABCG2, ABI3BP, ADAM23, ADAM9, ADAMTS18, ADGRG6, ADIRF, ADISSP, ADK, ADORA2B, ADTRP, AHNAK2, AK5, ALCAM, ALDH1A2, ALDH1B1, ANGPT1, ANGPTL4, ANK3, ANKRD1, ANKRD18B, ANLN, ANOS1, ANXA1, ANXA2, APLP1, APOBEC3B, ARHGAP11A, ARHGDIG, ARSJ, ART4, ASF1B, ASPM, ATAD2, ATIC, AURKA, AURKB, AXL, BAG2, BASP1, BCCIP, BDNF, BGN, BIRC5, BLM, BMP4, BMP6, BOLA3, BOP1, BRCA1, BRCA2, BRI3BP, BTK, BUB1, BUB1B, C11orf91, C12orf75, C1QBP, CACNA2D1, CADM3, CARD11, CAVIN2, CBR1, CCDC190, CCDC68, CCDC86, CCL14, CCN1, CCN2, CCNA2, CCNB1, CCNB2, CCNE1, CCNF, CD44, CDC20, CDC25A, CDC25C, CDC45, CDC6, CDCA2, CDCA3, CDCA4, CDCA5, CDCA7, CDCA8, CDH11, CDK1, CDKN2C, CDKN3, CDT1, CENPA, CENPE, CENPF, CENPH, CENPI, CENPM, CENPU, CENPV, CENPW, CEP128, CEP55, CEP78, CGREF1, CHAF1A, CHAF1B, CIP2A, CIT, CKAP2L, CKS1B, CKS2, CLDN11, CLMP, CLSPN, CNTNAP3, COL13A1, COL17A1, COL8A1, COQ2, CORO1A, COTL1, CPA4, CRLF1, CSF3, CTNNAL1, CXCL1, CXCL8, CYP26B1, CYP2S1, DAW1, DCBLD2, DCXR, DDIAS, DDR2, DDX10, DEPDC1, DEPDC1B, DGAT2, DHCR24, DHFR, DHH, DHRS11, DHRS9, DIAPH3, DIO2, DIXDC1, DKC1, DKK1, DLGAP5, DNAH8, DNAJB4, DPF3, DTL, DTYMK, DUSP23, E2F1, E2F2, E2F8, EBNA1BP2, ECI2, EDN1, EEF1A2, EFEMP1, EFNA5, EGFR, EIF3CL, EIF5A, ELFN2, ELMOD1, ELOVL6, EME1, ENC1, ENG, ENPP1, EPB41L3, EPHB2, EPHB6, ERCC6L, ERRFI1, ESCO2, ESPL1, EVA1C, EXO1, F2RL1, FAH, FAM111B, FAM216A, FANCA, FANCB, FANCD2, FARSB, FAT1, FBLN5, FBN2, FBXO5, FEN1, FIGN, FKBP11, FKBP4, FLNC, FLRT2, FOSL1, FOXC2, FOXM1, FRMD5, FST, FUT8, G0S2, GABBR2, GAL, GALNT10, GATA6, GBGT1, GBX2, GCAT, GCKR, GDF6, GFPT2, GINS1, GINS2, GINS3, GINS4, GJA5, GLDC, GLI2, GPATCH4, GPR37, GPR75-ASB3, GPRC5A, GRB14, GSTT2B, GTSE1, H2AX, HACD1, HAS3, HASPIN, HAUS8, HELLS, HHIP, HJURP, HK2, HMGA1, HMGB2, HMGN2, HMMR, HPSE, HSPB6, HSPD1, HTR1B, HYI, IARS1, ID1, IGF2BP3, IL1R1, IL33R, IL6, IL7R, IMPDH2, INCENP, INHBA, INSYN2B, IQGAP3, ITGB3, ITGBL1, ITPR2, JPT1, KIAA1549L, KIF11, KIF14, KIF15, KIF18A, KIF18B, KIF20A, KIF20B, KIF22, KIF23, KIF24, KIF2C, KIF4A, KIFC1, KNL1, KNSTRN, KRT15, KRT19, KRT7, KRT80, KSR2, LAMA3, LAMB3, LDLR, LIPG, LMNB1, LMNB2, LOXL1, LRRC17, LTBP2, LY6K, LYPD1, MAD2L1, MAGED4, MAOA, MAP1A, MAP2, MARCHF4, MATN3, MCM10, MCM2, MCM4, MCM5, MCM6, MCUB, MELK, MEST, MFSD2A, MGARP, MGST1, MKI67, MLIP, MMP10, MNS1, MRAP2, MT1A, MT1E, MT1X, MT2A, MTFR2, MTHFD1, MTHFD2, MYBL2, MYC, NACAD, NALCN, NAV3, NCAPD2, NCAPG, NCAPG2, NCAPH, NCEH1, NDC1, NDC80, NDUFAF2, NEB, NEFH, NEGR1, NEIL3, NEK2, NLGN1, NME1, NNMT, NOLC1, NOP16, NOTCH2, NPM3, NR2F1, NR2F2, NRCAM, NRG1, NRXN3, NSG1, NTSR1, NUF2, NUSAP1, OIP5, ORC1, ORC6, PAICS, PAK1, PAPPA, PARD3, PAX9, PBK, PCDH7, PCLAF, PDGFRL, PDSS1, PEG10, PGBD3, PHGDH, PHKA1, PHOSPHO2-KLHL23, PIF1, PIMREG, PKMYT1, PLA2G4A, PLAC9, PLEKHA4, PLEKHA6, PLK1, PLK4, PLOD2, PLPP4, PLTP, PLXNA4, PMEPA1, PNMA2, POC1A, POLA1, POLD2, POLE2, POLQ, POLR1G, POLR3G, POP1, PRC1, PRKCA, PROCR, PRR11, PRR7, PRSS23, PRSS3, PSAT1, PSMC3IP, PSRC1, PTGER4, PTGIR, PTGS1, PTPN22, PTPRF, PTTG1, PTX3, PXMP2, PYCR1, RAB3B, RAC2, RACGAP1, RAD51, RAD51AP1, RAD54L, RAN, RANBP1, RARB, RBL1, RECQL4, RELN, RFLNA, RGPD8, RGS4, RGS5, RGS7BP, RNASEH2A, RNF121, RPL22L1, RPL39L, RRAS, RRM1, RRM2, RRS1, RSPO3, RUNX1, RUVBL2, S1PR3, SACK1D, SAPCD2, SCARA3, SCARB1, SDC1, SDK1, SELP, SEMA3A, SEMA3D, SEMA3G, SEMA4F, SERPINB2, SERPIND1, SERPINE1, SGMS2, SGO2, SHCBP1, SHISA3, SIGMAR1, SIM1, SIX2, SKA1, SKA3, SLC1A5, SLC25A10, SLC25A19, SLC38A5, SLC43A2, SLC7A2, SLIT3, SMAD7, SMC4, SMN1, SMS, SORD, SPAG5, SPC24, SPDL1, SPOCD1, SPOCK1, SRGN, SRPX, SRPX2, STC2, STEAP1, STEAP3, STIL, STK26, STYK1, SULT1B1, SULT1E1, SUSD5, TACC3, TAGLN, TBC1D3H, TBX18, TCF19, TEDC1, TEX15, TFRC, TGFBI, TGM2, THBS1, THOP1, TIAM2, TICRR, TINAGL1, TK1, TMEM171, TMEM54, TMEM59L, TNFAIP8L2-SCNM1, TNFRSF12A, TNFSF15, TNIK, TOP2A, TOX, TPX2, TRAIP, TRIM14, TRIM7, TRIP13, TROAP, TSPAN8, TTF2, TTK, TUB, TUBA1B, TUBA1C, TUBB2A, TUBB4B, TXNDC5, TYMS, UAP1, UBASH3B, UBE2C, UBE2S, UBE2T, UHRF1, VCAN, VEGFC, WDFY4, WDHD1, WDR62, YDJC, ZNF185, ZNF367, ZNF804A, ZNG1E, ZWINT

Column: mmc6.xlsx-DE_LISTS-H1-EC1_on_gelled_Matrigel_vs_3D_PEG_Day_1_or_2D_TCP
Genes (239): ABCG1, ACE, ACKR3, ACSS1, ADAMTS5, ADAMTSL2, ADM, AGAP4, AIFM2, AJAP1, AKR1C1, AMPD3, APCDD1, ARID5A, ARL4C, ARSF, ATP2A3, BMF, BMP2, BRSK2, C11orf96, C12orf57, C16orf89, C1QTNF5, CA2, CACFD1, CASP12, CBLN1, CCDC184, CCDC74A, CD276, CD6, CEMP1, CHADL, CITED4, CKB, CLCNKA, CLDN1, CMPK2, CNIH3, COL15A1, CPT1A, CREM, CRMP1, CYBA, CYP1A1, CYP1B1, CYSLTR1, CYTH4, DAGLB, DDIT4L, DENND2B, DENND6B, DEPTOR, DGKD, DNAAF3, DNAJB2, DPEP1, DPP6, DPP7, DPYSL4, DUSP10, EEPD1, EFR3B, ELFN1, EMCN, EMILIN2, ESM1, EVA1B, EXOC3L2, EXOSC4, F2RL3, F3, FAM110A, FAM156B, FAM167B, FCMR, FNDC10, FNDC4, FOXJ1, GABRE, GADD45G, GGT1, GLYCTK, GNG7, GPR75-ASB3, GRM2, GSN, H2AC7, HAVCR2, HDAC5, HEY2, HLX, HMOX1, HSF4, HSFX2, HSPA12A, HSPA12B, HSPE1-MOB4, HTRA1, ID2, IDUA, IL32, IL3RA, ILDR2, INHBB, INSYN1, IRF2BPL, IRF7, IRS1, ISG20, ITGA11, IVNS1ABP, JUNB, KBTBD11, KCNA5, KCNJ12, KCNK1, KCNK5, KLF2, KLHDC8B, LAYN, LBH, LBX2, LFNG, LRATD1, LRP3, LTK, LYVE1, MAFK, MAP1LC3A, MAPK11, MCF2L, MFRP, MGST2, MMP11, MTARC1, MYCN, MYL4, MYO18A, NCALD, NCF1, NDRG2, NEDD4L, NEDD9, NHERF2, NPAS2, NPDC1, NPFF, NQO1, NR4A1, NR4A3, NREP, NTNG2, OBSL1, OSGIN1, P2RY2, PANX2, PCDH12, PDE7B, PDGFA, PEX11G, PIPOX, PLPP2, PLPP3, PLVAP, PNMA8B, POU4F2, PPM1H, PPP1R15A, PPP2R2C, PRDM1, PRG2, PTCHD1, PTCRA, PTP4A3, PTPN6, PXDC1, RAMP2, RARG, RASD1, RASGRP2, RBP1, RCAN2, RELL2, RELT, RENBP, RFLNB, RGCC, RHPN1, RIN1, RNASET2, RNF122, RNF157, ROBO4, SEMA7A, SERP2, SERPINB3, SERPINB4, SHC2, SIK1, SLC12A7, SLC16A6, SLC3A2, SLC45A1, SLC49A3, SLC9A9, SNAI2, SNTB1, SOCS2, SPRY4, SRXN1, STING1, STX11, SYBU, TBC1D3F, TBXA2R, TBXAS1, TCIM, TEX101, TEX264, THY1, TLE2, TMC8, TMEM151B, TMEM191B, TMEM204, TMEM255B, TMEM26, TMEM37, TMEM74B, TNFRSF4, TRAF4, UNC13A, VGF, VWA1, YPEL4, ZAP70, ZNF469

Column: mmc6.xlsx-DE_LISTS-Unnamed_32
Genes (448): ABCA1, ABCC4, ABCG2, ACACA, ACP5, ACSS2, ADAMTS12, ADAMTS18, ADAMTS9, ADAMTSL1, ADGRG6, AFF1, AHNAK2, AKAP11, ALDH6A1, ANK2, ANKRD1, ANKRD36, ANLN, ANO4, AP5M1, APOBEC3B, ARHGAP11A, ARHGAP11B, ARHGAP28, ARL5B, ARSJ, ASF1B, ASPM, ASXL2, ATAD2, ATAD5, ATM, ATRX, AURKB, AXL, B4GALT6, BARD1, BBX, BCAT1, BDP1, BEND4, BIRC5, BLM, BMP6, BRCA1, BRCA2, BUB1, BUB1B, C12orf75, C18orf54, CACNA2D1, CAVIN2, CCDC102B, CCDC186, CCDC88A, CCL2, CCNA2, CCNB1, CCNB2, CCSAP, CD274, CD69, CDC20, CDC25A, CDC45, CDC6, CDC7, CDCA2, CDCA3, CDCA8, CDK1, CDK14, CDKL5, CDKN3, CENPA, CENPE, CENPF, CENPH, CENPI, CENPK, CENPU, CEP128, CEP290, CEP55, CEP72, CFAP97, CGN, CGNL1, CHAF1B, CHD9, CHEK2, CHN1, CIDEA, CIP2A, CIT, CKAP2, CKAP2L, CLOCK, CMKLR1, CNN1, CNTNAP3, CNTNAP3B, COL25A1, COL8A1, CPLANE1, CRIM1, DAAM1, DCBLD2, DCLK1, DDI2, DDIAS, DEPDC1, DEPDC1B, DIAPH3, DICER1, DLGAP5, DMD, DMXL1, DNA2, DOCK10, DOCK7, DPYD, DSG2, DTL, E2F8, ECT2, EDN1, EEA1, EEIG2, EFEMP1, EIF3CL, ELK4, ELOVL6, EME1, ENAH, ENPP2, ENTPD3, EPB41, EPB41L3, EPHA4, EPHB2, ERCC6L, ESCO2, ESPL1, ETV1, EXO1, EXOC6, F2RL2, FAM107A, FAM111B, FANCA, FANCB, FANCD2, FANCI, FASN, FAT4, FBN2, FER, FGF13, FGFBP3, FIGN, FILIP1L, FLNC, FLRT2, FOXM1, FOXP1, FSBP, FZD1, G0S2, G2E3, GALNT4, GBP2, GCNT4, GDA, GEN1, GINS1, GINS2, GINS4, GJA5, GNAQ, GNB4, GNG12, GPD2, GPM6B, GPRIN3, GREB1L, GRIA1, GSTT2B, GTSE1, HACD2, HASPIN, HELLS, HFE, HMGB2, HMGCS1, HMMR, HSPA2, HTR1D, IARS1, IL17RE, IL1A, IL31RA, IL33R, INCENP, INSYN2B, IQGAP3, ITPR2, ITPR3, ITSN1, JPH1, KCNAB1, KCND2, KCTD12, KIF11, KIF14, KIF15, KIF18A, KIF18B, KIF20A, KIF20B, KIF23, KIF2C, KIF4A, KIFC1, KIRREL1, KISS1, KLF7, KLHL23, KMT2E, KNL1, KNTC1, LATS1, LHX6, LIFR, LIN28B, LIPG, LMNB1, LNPEP, LPL, LRBA, LTN1, LY75-CD302, MAD2L1, MAN1A2, MASTL, MCM10, MCM2, MCM4, MCM8, MCUB, MELK, MET, MGLL, MICAL2, MIPOL1, MIS18BP1, MKI67, MMP16, MMRN1, MMS22L, MPHOSPH9, MRC1, MTUS1, MYBL2, MYC, MYO7A, MYO9A, MYOF, MYOZ2, MYRIP, NAV3, NBEAL1, NCAM1, NCAPD2, NCAPD3, NCAPG, NCAPG2, NCAPH, NCR3LG1, NDC1, NDC80, NEIL3, NEK2, NEU3, NF1, NFATC2, NHSL2, NOTCH2, NPR3, NR2F2, NTM, NUF2, NUP107, NUP155, NUP205, NUSAP1, OIP5, P2RX4, PALMD, PAPPA, PAWR, PBK, PCLAF, PDZD2, PEAK1, PEG10, PFAS, PGAP1, PHIP, PIF1, PIK3C2A, PIKFYVE, PIMREG, PITPNM3, PKMYT1, PLA2G3, PLK1, PLK4, PLOD2, PLSCR4, PNPLA3, POLA1, POLE2, POLQ, PPAT, PRC1, PREX2, PRKACB, PRKAR2A, PRKDC, PRR11, PRRX1, PRTG, PTPN13, PTPRF, PTTG1, PTX3, PUS7, RACGAP1, RAD51AP1, RAD54L, RALGPS2, RASA2, RESF1, RFX7, RGPD2, RGPD8, RIF1, RMI2, RNF152, RNF169, ROCK2, RRM2, RTTN, RUNX1, SACK1D, SACS, SALL4, SAPCD2, SASS6, SCD, SDCBP, SELE, SEMA3A, SEPTIN11, SEPTIN6, SERPINB9, SESN3, SGO1, SGO2, SHCBP1, SKA1, SKA3, SLC38A2, SLC38A5, SLC7A2, SMC2, SMC4, SNCAIP, SORBS2, SOX7, SP110, SP140L, SP4, SPATA13, SPC24, SPIN4, SPINK1, STARD4, STEAP2, STIL, STK17B, STK26, SUCNR1, SYDE2, SYT14, TARBP1, TASOR2, TBC1D31, TBX20, TEK, TET1, TFPI2, TGFBR3, THSD7A, TIAM1, TICRR, TINAGL1, TK1, TLR4, TMEM97, TMPO, TNFSF15, TNIK, TOP2A, TPX2, TRIM6-TRIM34, TRIM71, TRIP13, TROAP, TTBK2, TTF2, TTK, UBA7, UBE2C, UBXN7, UHRF1, UNC5C, USF3, USP13, USP53, UTP20, UTRN, VPS13A, VPS13C, WDFY3, WDHD1, WDR76, XPO4, ZBED6, ZFPM2, ZGRF1, ZKSCAN1, ZMYM1, ZNF366, ZNF367, ZNF81

Column: mmc6.xlsx-DE_LISTS-Unnamed_33
Genes (18): COMMD3-BMI1, FTH1, GPR75-ASB3, GSTT2, HMOX1, HSFX2, HSPE1-MOB4, ID1, NQO1, OSGIN1, PTCD1, SERF1A, SERPINB3, SYNJ2BP-COX16, TBC1D3, TMEM191B, ZNF296, ZNG1E

Column: mmc6.xlsx-DE_LISTS-Unnamed_34
Genes (231): ABCA1, ABCA5, ADAMTS5, AFF4, AGL, AK4, AKAP11, ANKRD12, ANKRD26, ANKRD36, ANKRD50, APOB, ARHGAP28, ARHGAP5, ARHGEF26, ARID4B, ARL10, ARL15, ARL4C, ARL5B, ASB2, ASXL2, ATM, ATP2B4, ATP5MF-PTCD1, ATP8A1, ATRX, B3GNT5, BAZ2B, BBX, BCAT1, BDP1, BIRC6, BLTP1, BMI1, BMPR2, BNIP3, BNIP3L, BOD1L1, BRD10, BRWD1, BRWD3, C8orf44-SGK3, CASD1, CASP8AP2, CCDC186, CCDC88A, CD109, CD200, CD300A, CDKL5, CEP290, CEP350, CEP85L, CHD9, CPEB2, CPLANE1, CREB5, CREBRF, CTDSPL2, CXCL5, DAAM1, DACH1, DDI2, DGKH, DIAPH2, DMXL1, DNAJB14, DOCK4, DOCK7, DSC2, DYNC2H1, DYNLT5, EBF3, EEA1, EGR1, ERO1A, FAM135A, FBN1, FMNL2, FRAS1, FRMPD2, FRYL, FSBP, GALNT4, GAS2L3, GBP2, GNAQ, GOLGA6L10, GOLGA8A, GPC6, GPD2, GPRIN3, GSTT2B, GTF2A1, GUCY1A2, HFE, HIPK3, HK2, HLA-DQB1, HMCN1, IFT80, IGFBP5, IL6ST, ITGB3, KCNQ3, KLHL23, KMT2C, KMT2E, LATS1, LCOR, LIFR, LOXHD1, LPL, LTN1, MACF1, MAGI1, MAN1A2, MAP3K15, MED13, MET, MIB1, MINDY2, MMRN1, MNMIP1, MRTFB, MT1E, MT1G, MYO5C, MYO9A, N4BP2, NAV2, NBEA, NBEAL1, NBPF10, NCOA2, NF1, NFAT5, NFATC2, NHSL2, NIPBL, NPR3, NR1D2, NRIP1, OR2C3, OSBPL8, OXTR, PCDH17, PDE4B, PDE4C, PDK3, PGAP1, PGM1, PHIP, PIK3C2A, PIK3R6, PIKFYVE, PLAGL1, PLCB1, PLOD2, PPARGC1A, PPFIA4, PPM1L, PREX2, PRTG, PSD3, RAPGEF6, RASA2, REV3L, RFX7, RGPD2, RGPD8, RICTOR, RIF1, ROCK2, RPS10-NUDT3, SACS, SAMD9L, SCN9A, SEMA5B, SENP7, SGIP1, SLC12A2, SLC25A36, SLC2A13, SLC4A7, SLC8A3, SMOC1, SOX5, SPAG4, SPOPL, SPTA1, SSUH2, TAOK1, TBC1D3H, TET1, TET2, TGFBR3, THSD7A, TMEM235, TMEM45A, TNS1, TRIM22, TRIM33, TRPC1, TSPAN2, TTBK2, USF3, USP9Y, UTRN, VEGFA, VLDLR, VPS13A, VPS13B, VPS13C, WASHC4, WDFY3, XRN1, ZBED6, ZBTB41, ZC3HAV1L, ZDBF2, ZFYVE16, ZKSCAN1, ZKSCAN8, ZMYM1, ZNF292, ZNF518A, ZNF654, ZNF81, ZSWIM6
